Paper: PMC7814011
Gene lists read by software from the paper's tables and supplementary files (Rummagene). Names were converted to human gene symbols, whatever the organism studied; row order is not kept.

Column: 41598_2020_Article_80453.nxml--ID
Caption: < 0.05 were measured as predictive stem cell-related genes for LASSO analysis (Supplementary Information 1–**2**)  Independent factors in the signatureC6orf62DNERNELL2LATS2LGR5PTPROLRIG1PABPC1NT5ESET
Genes (10): C6orf62 DNER LATS2 LGR5 LRIG1 NELL2 NT5E PABPC1 PTPRO SET
